Paper: PMC11706112
Gene lists read by software from the paper's tables and supplementary files (Rummagene). Names were converted to human gene symbols, whatever the organism studied; row order is not kept.

Column: 13195_2024_1646_MOESM1_ESM.docx-0-Feature; 13195_2024_1646_MOESM1_ESM.docx-5-Convergent_functional_genomic_CFG_ranking_for_target_genes
Genes (10): BAIAP2 CDK5 ENC1 GNB1 PRDM8 PRRT1 R3HDM1 RIMS3 SEMA4F SRRM4
